Source: Rummagene, which extracts columns of genes from supplementary tables. Genes are given as human symbols even where the study used another organism, and not in the table's order.

Genes (47): ABCB1 ABCB11 ABCC1 ABCC4 ABCG2 ALB AMACR BCL2 CFTR CYP11B1 CYP1A2 CYP2B6 CYP2C19 CYP2C8 CYP2C9 CYP2D6 CYP2E1 CYP3A4 CYP3A5 FABP2 FMO1 FMO3 GP1BA HRH2 ORM1 PPARA PPARG PTGIR PTGS1 PTGS2 S100A7 SLC22A1 SLC22A11 SLC22A2 SLC22A3 SLC22A4 SLC22A5 SLC22A6 SLC22A7 SLC22A8 SLC47A1 SLC47A2 SLCO1A2 SLCO1B1 SLCO1B3 SLCO4C1 THBD
Column: 42003_2025_8757_MOESM2_ESM.xlsx-Fig_1D-Gene_set_containing_the_keyword_fibrosis

Genes (73): ACE AGT AGTR1 ALB ATM ATP6V0A4 ATP6V1B1 B2M CC2D2A CCN2 CEP290 CFTR CLCN5 CLDN16 CLDN19 EGF FH FLCN GATA3 HFE HMOX1 HNF1A HNF1B IFNG IFT140 IL6 INPP5E INVS IQCB1 ITGA8 KIF21A MET MKS1 MTOR MUC1 NEK8 NPHP1 NPHP3 NPHP4 PARN PAX2 PHOX2A PKD1 PKD2 PKHD1 REN RET RPGRIP1L RRM2B RTEL1 SDCCAG8 SETD2 SFTPC SLC22A12 SLC22A5 SLC2A9 SLC4A1 SLC4A4 SLC5A2 TERT TGFB1 TMEM216 TMEM67 TNF TP53 TTC21B TUBB3 UMOD VEGFA VHL VPS33B WDR19 WT1
Column: 42003_2025_8757_MOESM2_ESM.xlsx-Fig_1D-Unnamed_2

Genes (15): CFTR COL25A1 FAM111B FCGR2A KIF21A MUC5B PARN PHOX2A RPA1 RTEL1 TERT TGFB1 TUBB3 TULP3 ZCCHC8
Column: 42003_2025_8757_MOESM2_ESM.xlsx-Fig_1D-Unnamed_3

Genes (12): AREL1 CFTR FBRS FBRSL1 GOPC MAF MAFA MAFB MAFF MAFG MAFK USP10
Column: 42003_2025_8757_MOESM2_ESM.xlsx-Fig_1D-Unnamed_4

Genes (9): CFTR CLCN5 EGF MUC5B PPARA REN TGFB1 TGM2 WT1
Column: 42003_2025_8757_MOESM2_ESM.xlsx-Fig_1F-PPI_Count

Paper: PMC12405447
